Paper: PMC4879967
Source: Rummagene, which extracts columns of genes from supplementary tables. Genes are given as human symbols even where the study used another organism, and not in the table's order.

Column: v1.xml-Table_2_3-MIM
Genes (31): ATXN7 PLP1 JPH3 PRNP DCAF17 ARSA PPP2R2B TBP CBS CACNA1A MT-ND2 PDHA1 NPC2 ATXN2 APTX GCDH SLC6A3 ATXN3 NPC1 PRKCG CLN3 TTPA HTT ATN1 SETX GM2A HPRT1 GLB1 ATXN8 VPS13A HEXA

Column: v1.xml-Table_2_3-Gene
Genes (9): TIMM8A AR FA2H FXN ATXN1 ATP7B SLC9A6 DDC MECP2
